Paper: PMC10612243 (part 2 of 2)
Source: Rummagene, which extracts columns of genes from supplementary tables. Genes are given as human symbols even where the study used another organism, and not in the table's order.

Column: 13046_2023_2846_MOESM5_ESM.xlsx-up_regulated-Unnamed_1
Caption: (i.e., C0: KLRG1+EOMES+ CD28+, C2: KLRC1+KLRK1+TRM CD28−, C4: Treg-likeTRM CD28−) (Table S4 and Table S**5**)  Additional file 5: Table S5. PD1+CD28+ DEG
Genes (88): APOBEC3G BCL2 BCL2A1 BTLA CBLB CCL20 CCL3 CCL4 CCR5 CD2 CD200 CD27 CD300A CD37 CD3D CD3E CD44 CD52 CD6 CD74 CD8A CD8B CD9 CST7 CXCR4 DUSP4 EGR1 EGR3 EOMES FASLG FOSB FOSL1 FYN GAPDH GIMAP2 GIMAP5 GNLY GZMA GZMB GZMK HLA-A HLA-DMA HLA-DPA1 HLA-DQB1 IER3 IFNG IFNGR1 IKZF1 IKZF2 IL12RB2 IL13 IL18RAP IL2RA IL2RB IL4R IL7R ITGA4 ITGAE KIR2DL1 KLRB1 KLRC1 KLRC3 KLRG1 KLRK1 LCK LEF1 LGALS1 LTA MYC NAMPT NCOR2 PASK PIK3AP1 PIK3IP1 PTPRC RORC SELL SELPLG STAT5A TGFB1 TIGIT TNF TNFSF14 TNFSF8 TRAT1 VSIR XBP1 ZBTB16

Column: 13046_2023_2846_MOESM5_ESM.xlsx-down_regulated-Unnamed_1
Caption: (i.e., C0: KLRG1+EOMES+ CD28+, C2: KLRC1+KLRK1+TRM CD28−, C4: Treg-likeTRM CD28−) (Table S4 and Table S**5**)  Additional file 5: Table S5. PD1+CD28+ DEG
Genes (53): APOBEC3G CCL20 CCL3 CCL4 CCL5 CD2 CD27 CD3D CD3E CD44 CD48 CD6 CD69 CD74 CD8A CD8B CD9 CST7 CXCR4 EGR1 EGR3 EOMES FASLG FOSL1 FYN GZMA GZMB GZMK HLA-A HLA-DMA IER3 IFNG IKZF1 IL18RAP ITGAE KLRC1 KLRG1 LCK LGALS1 LTA MYC NCOR2 NKG7 PIK3IP1 PTPRC SELPLG STAT5A TGFB1 TIGIT TNF TNFSF14 TRAT1 XBP1

Column: 13046_2023_2846_MOESM4_ESM.xlsx-up_regulated-Unnamed_1
Caption: in the R stastical environment, and all downstream analyses were performed using the “Seurat” (v**4**)  Additional file 4: Table S4. PD1+CD28− DEG
Genes (117): ANXA5 APOBEC3G ARL4C B3GAT1 BIN2 BIRC3 BTG1 CASP5 CCL20 CCL3 CCL4 CCL5 CCND2 CCR5 CD2 CD244 CD247 CD27 CD300A CD37 CD3D CD3E CD44 CD48 CD52 CD6 CD63 CD69 CD70 CD72 CD74 CD8A CD8B CD9 CHI3L2 CSF2 CST7 CTLA4 CTSD CTSW CXCL13 CXCR4 CXCR6 DOCK8 EGR1 EGR3 EOMES FASLG FCGR3A FOSL1 FYN GAPDH GIMAP2 GIMAP5 GNLY GZMA GZMH GZMK HAVCR2 HLA-A HLA-DMA HLA-DPA1 HLA-DQB1 HLA-DRA IER3 IFNG IKZF1 IKZF2 IL18RAP IL2 IL21 IL2RA IL2RB IL32 IL7R IRF4 ITGAE JUN KIR2DL1 KLRB1 KLRC1 KLRC3 KLRC4 KLRF1 KLRG1 KLRK1 LAG3 LAMP1 LAT2 LCK LGALS1 LGALS3 LTA LYN NAMPT NCOR2 NKG7 PIK3AP1 PIK3IP1 POU2AF1 PRDM1 PRF1 PTPRC RGS1 RIPOR2 RUNX3 S100A10 SELPLG STAT5A TIGIT TNF TNFRSF9 TNFSF14 TRAT1 TXK XBP1 ZBTB16

Column: 13046_2023_2846_MOESM4_ESM.xlsx-down_regulated-Unnamed_1
Caption: in the R stastical environment, and all downstream analyses were performed using the “Seurat” (v**4**)  Additional file 4: Table S4. PD1+CD28− DEG
Genes (95): ANXA5 APOBEC3G ARL4C B3GAT1 BTG1 CBLB CCL20 CCL3 CCL4 CCL5 CCND2 CCR5 CD2 CD247 CD27 CD37 CD3D CD3E CD3G CD44 CD48 CD52 CD6 CD63 CD74 CD8A CD9 CST7 CTSW CXCR3 CXCR4 CXCR6 DOCK8 DUSP2 DUSP4 EGR1 EGR3 EOMES FASLG FCGR3A FYN GAPDH GIMAP2 GIMAP5 GNAI2 GNLY GZMA GZMH GZMK HLA-A HLA-DMA HLA-DPA1 HLA-DQB1 IFNG IKZF1 IL18RAP IL23R IL2RB IL32 IL7R IRF4 ITGA4 ITGAE ITGB2 JUN KLRB1 KLRC1 KLRC3 KLRK1 LAMP1 LAT LCK LGALS1 LGALS3 MYC NCOR2 NKG7 PIK3IP1 PRDM1 PRF1 PTPRC RIPOR2 RUNX3 S100A10 SELPLG STAT4 STAT5A TGFB1 TIGIT TNF TNFSF10 TNFSF14 TRAT1 VPS28 VSIR
